Gene lists read by software from the paper's tables and supplementary files (Rummagene). Names were converted to human gene symbols, whatever the organism studied; row order is not kept.

Genes (10): ABCA12, AREG, CD109, CD44, CFB, EDIL3, EGR1, ITGA2, MAOA, TMPRSS4
Column: oncsis201725x9.docx-0-Cancer_stem_cell_related_genes
Caption: Click here for additional data file

Paper: PMC5525454
